Paper: PMC11907847
Gene lists read by software from the paper's tables and supplementary files (Rummagene). Names were converted to human gene symbols, whatever the organism studied; row order is not kept.

Column: 12974_2025_Article_3408.nxml-Table_1-Antibody
Genes (6): SLC29A4, GFAP, GAPDH, DLG4, PECAM1, PCDHA6

Column: 12974_2025_Article_3408.nxml-Table_1-Specificity
Genes (7): PCDHA6, GFAP, DLG4, GAPDH, FPR2, SLC29A4, PECAM1
